Paper: PMC2911669
Gene lists read by software from the paper's tables and supplementary files (Rummagene). Names were converted to human gene symbols, whatever the organism studied; row order is not kept.

Column: JCB_201001138.nxml--Gene
Caption: are linked to hearing loss, the most common form of sensory impairment in humans (**Table I**)  Genes that are linked to hearing lossUSH1BUSH1CUSH1DUSH1FUSH1GUSH2AUSH2CUSH2D–
Genes (17): ACTB, ACTG1, ADGRV1, CDH23, ESPN, MYO15A, MYO3A, MYO6, MYO7A, PCDH15, PTPRQ, RDX, SLC26A5, USH1C, USH1G, USH2A, WHRN

Column: JCB_201001138.nxml--Usher_syndrome_subtype
Caption: are linked to hearing loss, the most common form of sensory impairment in humans (**Table I**)  Genes that are linked to hearing lossUSH1BUSH1CUSH1DUSH1FUSH1GUSH2AUSH2CUSH2D–
Genes (8): ADGRV1, CDH23, MYO7A, PCDH15, USH1C, USH1G, USH2A, WHRN
